Paper: PMC7667684
Source: Rummagene, which extracts columns of genes from supplementary tables. Genes are given as human symbols even where the study used another organism, and not in the table's order.

Column: thnov10p11892s1.xlsx-Table_S3-Unnamed_28
Caption: Supplementary tables  Click here for additional data file
Genes (569): A2M A4GALT ABCA2 ABCG1 ABI3BP ACAN ACE ACE2 ACP2 ACP3 ACTL6A ACTN4 ACTR2 ACVR2A ADAM8 ADAM9 ADAMTS2 ADAMTSL4 ADGRF5 ADGRG1 ADGRG6 ADGRV1 AFM AGTR1 AHSG ALPL AMBP AMOTL2 ANGPTL3 ANGPTL6 ANPEP ANTXR1 APCS APLP1 APOD APOH AQP1 ART4 ASAH1 ASCC3 ASGR1 ASGR2 ASPN ASXL1 ATRN AXL AZGP1 AZU1 B3GNT2 BAIAP3 BAMBI BBS2 BCAM BGN BMP10 BMP2 BMPR2 BPIFB2 BSG BST1 BST2 BTD BTLA BTN2A1 C11orf24 C11orf87 C1RL C1orf159 C3 C3orf80 C4A C8A C8B CAB39 CACNA2D1 CADM1 CADM2 CADM4 CCDC126 CCL24 CCN3 CCN4 CCT4 CD109 CD14 CD163 CD163L1 CD27 CD276 CD34 CD40LG CD44 CD47 CD55 CD58 CD59 CD63 CD7 CD74 CD83 CDC14A CDH11 CDH13 CDH15 CDH17 CDH2 CDH5 CDH6 CDHR1 CDHR2 CDHR5 CDK9 CEACAM1 CEACAM5 CEACAM6 CEACAM8 CETP CFB CFH CFHR3 CFI CGA CHL1 CLDND1 CLEC12A CLEC14A CLIC1 CLMP CLN5 CLTRN CLU CLUL1 CNR1 CNTN1 CNTN3 COCH COL14A1 COL5A3 COL6A1 COL6A3 COLEC12 COX6B1 CP CPB2 CPD CPE CPM CPN2 CPQ CPVL CR1 CRB2 CREG1 CRIM1 CRIPT CRISPLD2 CRLF1 CSDE1 CSF1 CTBS CTSA CTSC CTSD CTSL CTSZ CUBN CUX1 CXADR CXCL16 CYP2C8 DAZAP1 DCAF11 DCBLD1 DCHS2 DKK2 DKK3 DLL4 DMRTC1 DNAJA1 DNASE1 DNER DOCK10 DPEP1 DPP4 DPP7 DSC2 DSG1 DSG2 DSG4 DSP ECM1 ECM2 EDA2R EDNRA EFCAB14 EFEMP2 EFNB1 EFNB3 EGF ELFN1 ENPEP ENPP4 EPHB2 ESAM ESYT1 EVI2A F11 F2 F2R F8 FAM171A1 FAM174A FAM174B FAM234A FAT4 FBLN1 FBLN5 FBN1 FCER2 FCGBP FGA FGFR1 FGFR2 FGFR3 FGFRL1 FGG FGL2 FLNA FN1 FNDC4 FNDC5 FOLH1 FOLR1 FSTL1 FUCA2 FZD4 GAA GBA1 GFRA1 GINM1 GMPS GNS GOLM1 GOT1 GP1BA GP2 GPNMB GPR15LG GPR37 GPR37L1 GREM1 GRN GUSB GYPA HAO2 HEG1 HEPACAM2 HGFAC HLA-A HMCN2 HNRNPH2 HNRNPU HP HPN HPX HRC HRG HSD17B4 HSP90AA1 HSPG2 HTT HYOU1 ICAM1 ICAM2 ICOSLG IFIH1 IFNAR1 IFNAR2 IGF1R IGFBP3 IGSF9 IL18BP IL1RAP IL33R IL4R IL6ST INSR IPO8 ITGAM ITGAV ITGB1 ITGB2 ITIH4 JAM2 JCHAIN KCNE3 KCNE4 KDR KIF5B KIT KLK1 KLK11 KMT5B KNG1 KRT18 L1CAM LAIR1 LAMA2 LAMA5 LAMP1 LAMP2 LAMP3 LCN2 LDHA LEPR LGALS3BP LGALS4 LGMN LIFR LMAN2 LMOD3 LOX LPA LRG1 LRP1 LRP10 LRP2 LRRC19 LRRN4CL LSMEM2 LTBP2 LTBP4 LTBR LTF LUM LY6G6C LY75 LY86 LYPD3 LYVE1 MADCAM1 MAN2B2 MBTPS1 MCAM MED4 MEGF8 MEGF9 MELTF MEP1B MERTK MFAP4 MFAP5 MGAM MGAT5 MIA3 MICA MME MMP8 MMRN1 MMRN2 MON2 MPDZ MPO MPZ MPZL2 MRC2 MST1 MUC4 MUC5B MUC6 MXRA8 MYL9 MYOT NAGLU NAPSA NAV1 NBL1 NCAM1 NCR3LG1 NEB NECTIN1 NEGR1 NIPBL NPTN NPTX1 NPTXR NPY1R NPY5R NR1D1 NRP2 NSMCE1 NT5DC1 NT5E NTRK2 OGN OPCML ORM1 ORM2 OSCAR OXSR1 PACC1 PAPPA2 PATJ PCDH7 PDCD1LG2 PDGFB PECAM1 PENK PEX11A PFN1 PGLYRP2 PI16 PIGR PIK3IP1 PILRA PIP PLA2G15 PLAT PLAU PLAUR PLBD2 PLTP PLXNB2 PNLIP PON1 PPIL1 PPP1R7 PPP4R2 PRCP PRG2 PRND PRNP PROM1 PROZ PRSS23 PSAP PTGDS PTGFRN PTK7 PTPN6 PTPRG PTPRJ PTPRN PTPRN2 PTPRS PTTG1IP PVR PXDN QPCT QSOX1 RAMP3 RBM43 RFNG RNASE1 RNASE2 RNASE6 RNASET2 RNF13 RNF149 RNF213 ROBO4 ROR1 RPL34 RPRM RPS24 RTN4R S100A11 S1PR1 S1PR3 SAMHD1 SCAP SCARB2 SCN4A SCUBE2 SELENOP SELL SEMG2 SERPINA1 SERPINA3 SERPINA5 SERPINA6 SERPINA7 SERPINC1 SERPING1 SERPINI1 SERTM2 SEZ6L2 SF1 SFRP4 SGCB SHISA7 SI SIAE SIPA1L1 SIRPA SIRPB1 SLC1A4 SLC22A7 SLC2A13 SLC2A4 SLC39A14 SLC39A6 SLC3A2 SLC44A2 SLC5A1 SLC5A10 SLITRK1 SMO SOSTDC1 SPARCL1 SPINT2 SPOCK2 SPPL2A SSNA1 ST3GAL1 ST8SIA4 STAB1 SUSD2 SYNE1 SYNE2 SYPL1 TAGAP TF TFPI TFPI2 TFR2 TGFBR2 THBD THBS1 THBS2 THY1 TIMP1 TINAG TM2D3 TMED9 TMEM106B TMEM108 TMEM87A TMPRSS2 TNC TNFRSF11A TNFRSF1A TNFRSF21 TNFRSF8 TNFSF13B TNR TOMM6 TPP1 TPST2 TSPAN1 TSPAN13 TSPAN3 TSPAN8 TWSG1 TYRO3 TYRP1 UMOD UQCRQ USP33 VASN VCL VEGFC VNN1 VTN WBP1 WFDC2 YBX1 YIPF3 ZFP36L2

Column: thnov10p11892s1.xlsx-Table_S5-Unnamed_3
Caption: Supplementary tables  Click here for additional data file
Genes (525): A2M A4GALT ABCA2 ABCG1 ABI3BP ACAN ACE ACE2 ACP2 ACP3 ACTL6A ACTN4 ACTR2 ACVR2A ADAM8 ADAM9 ADAMTS2 ADAMTSL4 ADGRF5 ADGRG1 ADGRG6 AFM AGTR1 AHSG ALPL AMBP AMOTL2 ANGPTL3 ANGPTL6 ANPEP ANTXR1 APCS APLP1 APOD APOH AQP1 ART4 ASAH1 ASCC3 ASGR1 ASGR2 ASPN ATRN AXL AZGP1 AZU1 B3GNT2 BAIAP3 BAMBI BBS2 BCAM BGN BMP10 BMP2 BMPR2 BPIFB2 BSG BST1 BST2 BTD BTLA BTN2A1 C11orf24 C11orf87 C1RL C1orf159 C3 C3orf80 C4A C8A C8B CAB39 CACNA2D1 CADM1 CADM2 CADM4 CCDC126 CCL24 CCN3 CCN4 CCT4 CD109 CD14 CD163 CD27 CD276 CD34 CD40LG CD44 CD47 CD55 CD58 CD59 CD63 CD7 CD74 CD83 CDC14A CDH11 CDH13 CDH15 CDH2 CDH5 CDH6 CDHR2 CDHR5 CDK9 CEACAM1 CEACAM5 CEACAM6 CEACAM8 CETP CFB CFH CFHR3 CFI CGA CHL1 CLDND1 CLEC12A CLEC14A CLMP CLN5 CLTRN CLU CLUL1 CNR1 CNTN1 COCH COL14A1 COL5A3 COL6A1 COL6A3 COLEC12 COX6B1 CP CPB2 CPD CPE CPM CPN2 CPQ CPVL CR1 CRB2 CREG1 CRIM1 CRIPT CRISPLD2 CRLF1 CSDE1 CSF1 CTBS CTSA CTSC CTSD CTSL CTSZ CUBN CUX1 CXCL16 CYP2C8 DAZAP1 DCAF11 DCHS2 DKK2 DKK3 DMRTC1 DNASE1 DNER DOCK10 DPEP1 DPP4 DPP7 DSC2 DSG1 DSG2 DSG4 DSP ECM1 ECM2 EDA2R EDNRA EFCAB14 EFEMP2 EFNB1 EFNB3 EGF ELFN1 ENPEP ENPP4 EPHB2 ESAM ESYT1 EVI2A F2 F2R F8 FAM171A1 FAM174A FAM174B FAM234A FBLN1 FBLN5 FBN1 FCER2 FCGBP FGA FGFR1 FGFR2 FGFR3 FGFRL1 FGG FGL2 FN1 FNDC5 FOLH1 FOLR1 FSTL1 FUCA2 FZD4 GAA GBA1 GFRA1 GMPS GNS GOLM1 GOT1 GP1BA GP2 GPNMB GPR37 GPR37L1 GREM1 GRN GUSB GYPA HAO2 HEG1 HEPACAM2 HGFAC HLA-A HMCN2 HNRNPH2 HNRNPU HP HPN HPX HRC HRG HSD17B4 HSP90AA1 HSPG2 HYOU1 ICAM1 ICAM2 ICOSLG IFNAR1 IFNAR2 IGF1R IGFBP3 IGSF9 IL18BP IL1RAP IL33R IL4R IL6ST ITGAM ITGAV ITGB1 ITGB2 ITIH4 JAM2 JCHAIN KCNE3 KCNE4 KIF5B KIT KLK1 KLK11 KMT5B KNG1 KRT18 L1CAM LAIR1 LAMA2 LAMA5 LAMP1 LAMP2 LAMP3 LCN2 LDHA LEPR LGALS3BP LGALS4 LGMN LIFR LMAN2 LMOD3 LOX LPA LRG1 LRP1 LRP10 LRP2 LRRC19 LRRN4CL LSMEM2 LTBP2 LTBP4 LTBR LTF LUM LY6G6C LY86 LYPD3 LYVE1 MADCAM1 MAN2B2 MBTPS1 MCAM MED4 MEGF8 MEGF9 MELTF MEP1B MERTK MFAP4 MFAP5 MGAM MGAT5 MICA MME MMP8 MMRN1 MMRN2 MPO MPZ MPZL2 MRC2 MST1 MUC4 MUC5B MUC6 MXRA8 NAGLU NAPSA NAV1 NBL1 NCAM1 NCR3LG1 NEB NECTIN1 NEGR1 NIPBL NPTN NPTXR NPY1R NPY5R NR1D1 NRP2 NT5DC1 NT5E NTRK2 OGN OPCML ORM1 ORM2 OSCAR OXSR1 PAPPA2 PATJ PCDH7 PDCD1LG2 PDGFB PECAM1 PENK PEX11A PFN1 PGLYRP2 PI16 PIGR PIK3IP1 PILRA PIP PLA2G15 PLAU PLAUR PLBD2 PLTP PLXNB2 PNLIP PON1 PPIL1 PPP1R7 PPP4R2 PRCP PRG2 PRND PRNP PROM1 PRSS23 PSAP PTGDS PTGFRN PTK7 PTPN6 PTPRG PTPRJ PTPRN PTPRN2 PTPRS PTTG1IP PVR PXDN QPCT QSOX1 RAMP3 RBM43 RFNG RNASE1 RNASE2 RNASET2 RNF13 RNF213 ROBO4 ROR1 RPS24 RTN4R S100A11 S1PR1 S1PR3 SAMHD1 SCARB2 SCN4A SCUBE2 SELENOP SELL SEMG2 SEPTIN7 SERPINA1 SERPINA3 SERPINA5 SERPINA6 SERPINA7 SERPINC1 SERPING1 SERPINI1 SERTM2 SEZ6L2 SF1 SFRP4 SGCB SHISA7 SI SIAE SIRPA SIRPB1 SLC1A4 SLC22A7 SLC2A13 SLC2A4 SLC39A14 SLC39A6 SLC3A2 SLC44A2 SLC5A1 SLITRK1 SMO SPARCL1 SPINT2 SPOCK2 SPPL2A SSNA1 ST8SIA4 STAB1 SUSD2 SYNE2 SYPL1 TAGAP TF TFPI TFPI2 TFR2 TGFBR2 THBD THBS1 THY1 TIMP1 TINAG TM2D3 TMED9 TMEM106B TMEM108 TMEM87A TMPRSS2 TNC TNFRSF11A TNFRSF1A TNFRSF21 TNFRSF8 TNFSF13B TNR TOMM6 TPP1 TPST2 TSPAN1 TSPAN13 TSPAN3 TSPAN8 TWSG1 TYRO3 UMOD UQCRQ USP33 VASN VCL VEGFC VNN1 VTN WBP1 WFDC2 YBX1 YIPF3 ZFP36L2

Column: thnov10p11892s1.xlsx-Table_S6-Unnamed_1
Caption: Supplementary tables  Click here for additional data file
Genes (64): ACP3 ADGRF5 AFM AHSG ANPEP ANTXR1 APOH ATRN C4A CACNA2D1 CADM1 CCL24 CD163 CD27 CD276 CD55 CD63 CLU COL6A1 CP CPE DSC2 FAM174B FAM234A FOLR1 GP2 GRN HEG1 HP HPX IGFBP3 KLK11 LAIR1 LAMP2 LGALS4 LOX LRG1 MGAM MME MPO NEGR1 NPTN NPTXR ORM1 PI16 PIGR PIK3IP1 PTGDS PTGFRN PTPRJ PTPRN2 RNASE2 SERPINA1 SERPING1 SEZ6L2 SHISA7 SLC44A2 TFPI2 TGFBR2 TIMP1 TOMM6 TSPAN13 UMOD WBP1

Column: thnov10p11892s1.xlsx-Table_S7-Unnamed_3
Caption: Supplementary tables  Click here for additional data file
Genes (45): ACP3 ADGRF5 AFM AHSG ANPEP APOH ATRN CACNA2D1 CCL24 CD55 CD63 CLU CPE DSC2 FAM174B FOLR1 GP2 GRN HEG1 HP HPX KLK11 LAMP2 LGALS4 LOX LRG1 MME MPO NPTN ORM1 PIGR PIK3IP1 PTGDS PTGFRN PTPRJ PTPRN2 RNASE2 SERPINA1 SERPING1 SHISA7 TFPI2 TIMP1 TOMM6 UMOD WBP1

Column: thnov10p11892s1.xlsx-Table_S9-Unnamed_3
Caption: Supplementary tables  Click here for additional data file
Genes (19): ACP3 AFM ATRN CD63 CLU CPE DSC2 GP2 GRN KLK11 LOX LRG1 NPTN ORM1 PTGDS PTPRN2 RNASE2 SERPINA1 UMOD

Column: thnov10p11892s1.xlsx-Table_S11-Unnamed_2; thnov10p11892s1.xlsx-Table_S11-Unnamed_13; thnov10p11892s1.xlsx-Table_S11-Unnamed_23
Caption: Supplementary tables  Click here for additional data file
Genes (12): ACP3 CD63 CLU DSC2 GP2 GRN LOX ORM1 PTGDS RNASE2 SERPINA1 UMOD
